Paper: PMC11109414
Gene lists read by software from the paper's tables and supplementary files (Rummagene). Names were converted to human gene symbols, whatever the organism studied; row order is not kept.

Column: fonc-14-1407511.nxml-Table_1-Gene
Genes (11): BRAF VDR TERT MET IL10 RET CTNNB1 SPP1 BAX KRAS NRG1
